Paper: PMC12065285 (part 3 of 3)
Source: Rummagene, which extracts columns of genes from supplementary tables. Genes are given as human symbols even where the study used another organism, and not in the table's order.

Column: 12864_2025_11658_MOESM8_ESM.csv--Unnamed_1
Genes (305): ABCA1, ABCA6, ABCG1, ABI3BP, ACBD3, ACTN4, ADAM15, ADAM33, ADAMTS10, ADAMTS15, ADAMTSL4, ADCY4, ADGRG1, ADGRL4, AFDN, AGPAT2, AIF1L, AKAP8, ANKRD10, ANXA7, AOX1, AP1AR, APCDD1, AQP1, ARAP3, ARHGEF15, ARMC10, ARPC1A, ARPC5, ATP8B2, BCL10, BCL6B, BMS1, BTNL9, C1D, CAPN2, CARD10, CAST, CBFA2T3, CBFB, CBX3, CCN3, CCND2, CCNG2, CCT2, CD34, CDCA7L, CFLAR, CHP2, CLDN11, CLIC2, CLK1, CMTM3, CNBP, CNRIP1, COMMD2, CPSF6, CPSF7, CRBN, CSF1, CTBP2, CTSK, CXCL14, CYFIP1, CYYR1, DAAM2, DCTN1, DDX21, DEDD, DGKA, DHX15, DIPK2B, DIS3, DKK3, DMPK, DOCK9, DVL3, DYNC1I2, ECE1, EDN1, EDNRB, EEF2K, EFEMP1, EIF2S1, ELAVL1, ELK3, ENPP1, ENPP2, EPHB4, ESAM, EZH1, F11R, F3, FANCG, FBLIM1, FBLN1, FBXO25, FGFR1OP2, FHL1, FLT1, FNBP4, FUBP1, G3BP1, GFPT2, GINM1, GIT1, GLS, GLT8D2, GPRC5B, GRAMD1A, GTF2I, GUCY1B1, HAUS5, HDAC7, HNRNPA1, HNRNPDL, HNRNPH1, HNRNPU, HSD17B14, HSPA12B, HTRA1, IFIH1, IFNAR2, IFNGR1, IGFBP3, IL1R1, IL6R, IPO5, ITGA11, ITGA5, IVNS1ABP, JAM2, JDP2, KDR, KHDRBS1, KIF7, KRR1, LAMA5, LBR, LENG8, LIX1L, LRP5, LRRFIP1, LTBP1, LTBP3, LUC7L3, LYVE1, MALL, MAN1A1, MAN1C1, MAP2K1, MAPK14, MARK3, MATN2, MED12, METAP2, MFN1, MGP, MLLT6, MMP2, MPRIP, MPV17L, MSRB3, MTA2, MTCH1, MTMR11, MX1, MXRA8, MYCT1, MYOF, NAP1L1, NDRG2, NEXN, NFATC2IP, NOL11, NOS3, NOTCH4, NOX5, NUP88, OCIAD2, OGT, P2RX6, PACSIN2, PALM, PAPOLA, PARD3, PAXBP1, PCMTD1, PDCD4, PDCD6IP, PDE2A, PEAR1, PELI1, PER2, PID1, PKD2, PKDCC, PLN, PLS3, PLSCR1, PMP22, POSTN, PPIC, PPP1CC, PPP4R3A, PPP5C, PRKD3, PRPF3, PRPF38A, PRPF39, PTGIS, PTPN12, PXN, RANBP3, RASA3, RASSF3, RBM25, RBM39, RBM5, RBMS1, RBMS2, RBPJ, REPS1, RHOBTB3, RIT1, RPRD1A, RRM1, RSRC2, RXFP2, SBNO2, SEC14L1, SEMA3F, SENP2, SERPINE2, SESN1, SESTD1, SETD5, SF1, SF3B1, SFPQ, SFRP5, SGCE, SH3GLB1, SLC12A4, SLC25A23, SLC35F5, SLC9D1, SMARCA5, SMARCD2, SMC3, SMTN, SMU1, SOCS2, SORBS3, SPNS2, SPOCK2, SPTLC2, SRSF11, SRSF4, SRSF6, SSB, SSBP2, STK38L, STOM, STT3A, STX16, STXBP1, STXBP3, SWAP70, SYBU, SYPL1, TAF1D, TAGLN2, TBC1D17, TEK, TGFBI, THBD, THBS2, THRSP, TMEM39A, TMEM59, TMEM63A, TMPO, TMTC1, TNFRSF1A, TPM1, TPM4, TRA2A, TRA2B, TSC22D3, TSPAN14, TSPAN7, TTC14, UAP1, UBTF, UGP2, USP36, VAT1, VEGFA, VIT, VSTM4, WBP11, WIPF3, YTHDC1, ZC3H7A

Column: 12864_2025_11658_MOESM11_ESM.csv--Table_S10_Differential_genes_in_GLT_and_Hu_tail_adipocytes
Genes (1268): ABCA1, ABCA10, ABCD2, ABI3BP, ABL1, ABLIM1, ACACA, ACAD9, ACKR3, ACLY, ACSL1, ACSL3, ACSL4, ACSM3, ACSS1, ACSS2, ACTB, ACTG1, ACTN1, ACTN4, ACVR2A, ADAM12, ADAM22, ADAM9, ADAMTS12, ADAMTS15, ADAMTS16, ADAMTS19, ADAMTS5, ADAMTSL3, ADAMTSL4, ADAR, ADARB1, ADD1, ADGRA2, ADGRB3, ADGRD1, ADGRL2, ADIPOQ, ADIRF, ADK, ADNP, ADNP2, AFAP1L2, AFF1, AGA, AGAP1, AGK, AGMO, AGO2, AGPAT2, AGPAT3, AGTR1, AHCYL1, AHDC1, AHI1, AHNAK2, AIF1L, ALAS1, ALDH18A1, ALDH1A3, ALDH2, ALDH5A1, ALDH7A1, ALDOA, ALG9, ALPK1, AMBRA1, AMMECR1, AMN1, AMOTL2, ANGPT4, ANGPTL5, ANK3, ANKRD10, ANKRD11, ANKRD44, ANKS6, ANPEP, ANTXR2, ANXA1, AP2A2, APBB2, APIP, APLF, APOE, APP, AQR, AR, ARAP1, ARCN1, ARF1, ARF4, ARFGEF2, ARGLU1, ARHGAP10, ARHGAP12, ARHGAP15, ARHGAP17, ARHGAP18, ARHGAP20, ARHGAP24, ARHGAP26, ARHGAP28, ARHGAP29, ARHGAP35, ARHGAP42, ARHGAP6, ARHGEF11, ARHGEF12, ARHGEF3, ARHGEF6, ARHGEF9, ARID1A, ARID5B, ARL14EPL, ARL15, ARL6IP5, ARMC2, ARRDC3, ARV1, ASAP3, ASPH, ATF4, ATOSA, ATP10A, ATP13A3, ATP2A2, ATP2B1, ATP5F1C, ATP5ME, ATP5MG, ATP9B, ATR, ATRX, ATXN10, AUH, AUTS2, B4GALT1, B4GALT5, BACH2, BAIAP2, BANP, BAZ2B, BBS9, BBX, BCAT2, BCKDHB, BCL2, BCO2, BHLHE41, BLTP3B, BPNT2, BRI3BP, BSG, BTBD8, BTBD9, BTG1, BZW1, C9orf72, CABCOCO1, CACHD1, CACNA1A, CACNA1C, CACNA2D1, CALCOCO1, CALM1, CALU, CAMK1D, CAMK2G, CAMKK2, CAMKMT, CAMSAP2, CAPN2, CAPZB, CARMIL1, CASK, CAT, CAV1, CBX1, CBX3, CCBE1, CCDC171, CCDC197, CCDC80, CCM2, CCND2, CCNI, CCNT1, CCNY, CD109, CD164, CD34, CD44, CD99, CDC14B, CDC42BPA, CDC42BPB, CDC42EP1, CDC42EP4, CDC42EP5, CDH11, CDK14, CDK6, CDKAL1, CDKN1C, CDR2, CDYL, CEBPD, CELF2, CEP126, CEP164, CEP290, CHCHD10, CHD4, CHD9, CHIC2, CHN1, CHP1, CHRDL1, CHST11, CHST9, CHSY3, CILP, CIRBP, CIRSR, CLEC3B, CLK1, CLK2, CLSTN1, CLTC, CLYBL, CMTM8, CMYA5, CNBP, CNIH4, CNNM2, CNOT12, COL12A1, COL15A1, COL16A1, COL1A1, COL1A2, COL21A1, COL3A1, COL4A1, COL5A2, COL5A3, COL6A1, COL6A3, COL8A1, COLEC12, COPA, COPE, CORO1C, CORO2B, CPD, CPE, CPEB1, CPEB3, CPED1, CPNE8, CPQ, CPSF6, CPVL, CREB5, CRIP2, CRISPLD2, CRNKL1, CROT, CRY2, CRYBG3, CSPP1, CSRP1, CST3, CTDSPL, CTNND1, CTSC, CTSD, CUX1, CWC25, CXCL12, DAAM1, DAB2IP, DAG1, DBI, DCC, DCLK1, DCLK2, DCN, DDIT4, DDX31, DDX3X, DENND2B, DGAT2, DHRS12, DHRS3, DIAPH1, DIAPH2, DIP2C, DIPK1A, DISP1, DKK2, DLC1, DLG2, DMD, DNAAF4, DNAI7, DNM1L, DNM2, DNM3, DOCK10, DOCK4, DOCK7, DOCK9, DPH6, DPT, DPYSL2, DPYSL3, DRC9, DST, DTNA, DUSP10, DUSP6, DYM, DYNC2H1, DYNC2LI1, DZIP1, DZIP3, E2F3, EBF1, EBF2, EBF3, ECHS1, ECM2, EDA, EEF2K, EEIG2, EFCAB11, EFCAB5, EFHD1, EFS, EHBP1, EIF2AK3, EIF2AK4, EIF2B3, EIF3H, EIF4A2, EIF4G3, EIF5B, ELAVL1, ELOVL5, ELOVL6, EMILIN2, EML1, EML4, EMP1, ENOX1, ENPP2, ENTPD2, EPAS1, EPB41, EPHA4, EPHA7, EPHB2, EPRS1, ERCC6L2, ERI3, ERN1, ERO1B, ESYT2, ETNK1, ETS1, ETV1, ETV5, ETV6, EVI5, EVL, EXOC4, EXOC6B, EZH1, FABP4, FABP5, FAM114A1, FAM117A, FAM133B, FAM13A, FAM13C, FAM171B, FAM20A, FAM20C, FAM216B, FAM227B, FAM43A, FARP1, FARS2, FARSB, FASN, FAT4, FAU, FAXC, FBLN1, FBLN5, FBN1, FBXL13, FBXL20, FBXL7, FBXO25, FBXO42, FCGRT, FCHSD2, FDFT1, FERMT2, FGF12, FGF18, FGF2, FILIP1L, FKBP5, FLNA, FMNL3, FMO4, FN1, FNBP1L, FNDC1, FNIP1, FOCAD, FOS, FOSB, FOSL2, FOXK2, FOXN2, FOXO1, FOXO3, FOXP1, FOXP2, FREM1, FST, FSTL1, FTH1, FUS, FUT8, FYN, G0S2, GAB1, GALNT10, GALNT15, GALNT16, GAPDH, GAS2, GASK1B, GATM, GBE1, GBF1, GCLC, GCN1, GCNA, GDAP2, GEM, GFPT2, GGNBP2, GJC1, GKAP1, GLI2, GLIS3, GLS, GLUD1, GNA13, GNAI1, GNAI2, GNB1, GNG12, GNG2, GNL3L, GOLIM4, GORASP2, GPAM, GPATCH2, GPC6, GPD1, GPI, GPM6B, GPR161, GPR63, GPSM2, GPX3, GPX4, GRIA3, GRIN3A, GRK4, GRK5, GSDME, GSK3B, GSN, GSTCD, GTF2F2, GTF3C3, GUCY1A1, GULP1, GYG2, H6PD, HBP1, HEATR6, HECTD2, HEG1, HEPH, HERPUD1, HK1, HLF, HM13, HMGCR, HMGCS1, HNRNPDL, HNRNPL, HNRNPLL, HNRNPUL1, HOXA9, HOXC6, HP1BP3, HPGD, HS2ST1, HSD17B12, HSPA12A, HSPA4, HSPB1, HSPG2, HTRA1, HTT, HYCC1, ICA1, IDH1, IER3IP1, IFRD1, IFT81, IGF2BP2, IGF2R, IGFBP6, IGSF10, IKZF2, IL15, IL16, IL17D, IL17RD, IL1R1, IL33, IL6R, INPP1, INSIG1, INSR, INSYN2A, INTS6, INTU, IP6K2, IPO9, IQCE, IRAK3, IRS1, ITGA1, ITGA11, ITGA9, ITGB1, ITGB3, ITGB3BP, ITM2B, ITSN1, IVNS1ABP, JAG1, JAM2, JMJD1C, JUN, JUNB, JUND, KANSL1L, KCNQ1, KCNQ5, KCNS3, KCTD9, KDELR2, KDELR3, KHDRBS1, KIAA0232, KIAA1217, KIAA1755, KIF21A, KIF3A, KIFAP3, KIRREL1, KITLG, KLC1, KLF12, KLF2, KLF3, KLF8, KLF9, KLHDC2, KLHL11, KLHL13, KLHL2, KLHL24, KLHL42, KRR1, LAMA2, LAMB1, LARP1, LASP1, LAYN, LCLAT1, LCORL, LDB2, LDLR, LDLRAD3, LDLRAD4, LEPR, LGALS1, LGALS3, LHFPL2, LHFPL3, LHFPL6, LIFR, LIMA1, LIMS1, LIMS2, LIN9, LIPE, LMCD1, LMNTD1, LPAR1, LPIN2, LPP, LRMDA, LRP12, LRPAP1, LRRC69, LRRFIP1, LRRK1, LSS, LTBP1, LUC7L3, LUZP1, LVRN, MACO1, MACROD2, MAGI1, MAGI3, MAMDC2, MAN1A1, MAOA, MAP1B, MAP2K1, MAP3K13, MAP3K5, MAPK14, MAPKAPK2, MAPRE3, MARCKS, MARK3, MATN2, MBOAT1, MBTD1, MCCC1, MCOLN1, MDFIC, ME2, ME3, MED27, MEDAG, MEF2C, MEIS2, MFAP4, MFAP5, MFHAS1, MGP, MGST1, MGST3, MICOS10, MICU1, MID1, MID1IP1, MIDEAS, MINAR2, MINDY4, MIPEP, MITF, MLEC, MLIP, MMAA, MMD, MMP16, MMP23B, MN1, MOB3B, MPC2, MPLKIP, MPPE1, MPPED2, MPZL1, MRC2, MRPS28, MRPS6, MRTFB, MSMO1, MSRA, MTHFD1L, MTMR8, MTUS1, MVB12B, MXI1, MXRA5, MYADM, MYC, MYH9, MYLK, MYO1E, N4BP2L1, NAA15, NARF, NBAS, NCALD, NCAM1, NCKAP5, NCOA2, NCOA7, NDRG1, NETO2, NFAT5, NFATC1, NFE2L2, NFIA, NFIC, NFIX, NFKBIA, NHSL1, NID1, NKD2, NKTR, NME7, NOVA1, NOX4, NPAS2, NPDC1, NPEPL1, NPEPPS, NPTN, NR1D2, NR3C1, NR3C2, NRDE2, NREP, NRIP1, NRP1, NSUN6, NT5C2, NTNG1, NTRK2, NUAK1, NUCKS1, NUDT6, NUFIP2, NUPR1, OAF, OAT, OAZ1, OCA2, OGA, OGDH, OGN, OGT, OLFML2B, OSBP, OSBPL10, OSBPL2, OSBPL3, OSMR, OXNAD1, OXSR1, P4HA1, PACSIN2, PAK5, PALLD, PALM, PALM2AKAP2, PAM, PAPSS1, PARD3B, PARG, PBX1, PBX3, PCDH9, PCMTD1, PCOLCE, PDCD4, PDE1C, PDE4D, PDE5A, PDGFD, PDK4, PDLIM7, PDZD2, PDZRN3, PEA15, PELI2, PFKFB3, PGBD1, PGM2L1, PHACTR1, PHF21A, PHF3, PHTF1, PI15, PIBF1, PID1, PIEZO2, PIK3CA, PIK3CB, PIK3R1, PINX1, PIP5K1A, PITPNA, PITPNC1, PKIG, PKNOX2, PLA2G4A, PLAGL1, PLCB1, PLD1, PLEKHA6, PLEKHG1, PLPP3, PLXNA4, PMEPA1, PMM2, PMP22, PNN, PNPLA2, POFUT3, POLR3B, POSTN, POU2F3, POU6F2, PPA2, PPM1B, PPM1K, PPP1R10, PPP1R36, PPP2R3A, PPP3CA, PPTC7, PRDM11, PRDM2, PRDM5, PRDX1, PREP, PRKAA1, PRKAB2, PRKAG2, PRKCE, PRKG1, PRKN, PROS1, PRPSAP2, PRR16, PRRG1, PRRX1, PRRX2, PSD3, PSIP1, PSMB7, PSMD1, PSMD14, PTBP2, PTCH1, PTCH2, PTEN, PTGER3, PTGES, PTGS2, PTMA, PTPN1, PTPN14, PTPN9, PTPRD, PTPRG, PTPRK, PTPRM, PTPRT, PUM2, QPRT, RAB11FIP2, RAB28, RAB2A, RAB5A, RAB7B, RABEP1, RADIL, RALGPS2, RAMP2, RAPGEF1, RARA, RARB, RASGEF1B, RASSF8, RAVER2, RB1, RBM12B, RBM5, RBPMS, RCL1, RCOR1, REEP3, RELL1, REPS2, REV3L, REXO2, RFX2, RFX7, RGL1, RHEB, RICTOR, RIF1, RNF121, RNF150, RNF4, RNGTT, RNPC3, ROBO2, RORA, RPL13A, RPL18, RPL18A, RPL22, RPL23A, RPL27A, RPL28, RPL29, RPL31, RPL35, RPL36, RPL37, RPL38, RPL7A, RPLP0, RPLP1, RPLP2, RPRD1A, RPS10, RPS11, RPS12, RPS18, RPS19, RPS2, RPS20, RPS23, RPS24, RPS25, RPS28, RPS7, RPS9, RPSA, RPTOR, RSRC2, RSRP1, RTN4, RUFY3, RUNX1T1, RUNX2, RXYLT1, RYBP, S100A4, S100A8, SAE1, SAMHD1, SASH1, SAT1, SC5D, SCARA3, SCARA5, SCARF2, SCD, SCIN, SCMH1, SCRN1, SCUBE2, SDC2, SDHAF3, SDK1, SEC13, SEC24D, SEC31A, SELENOP, SEMA3A, SEMA3C, SEMA6A, SENP7, SEPTIN7, SERF2, SERPINF1, SERPING1, SERPINH1, SESN1, SF3B1, SFMBT2, SFPQ, SFXN1, SFXN5, SGIP1, SGMS2, SH3BP5, SH3GL2, SH3GL3, SH3RF1, SHCBP1L, SHLD2, SHROOM4, SIAH2, SIK3, SIPA1L1, SIPA1L2, SKA2, SKI, SKIL, SLC16A10, SLC16A14, SLC16A2, SLC16A7, SLC1A4, SLC1A5, SLC20A1, SLC22A15, SLC25A1, SLC25A36, SLC35D4, SLC37A3, SLC38A10, SLC38A2, SLC38A6, SLC43A1, SLC49A4, SLC4A7, SLC5A3, SLC9A9, SLIT2, SLIT3, SMAD6, SMAD7, SMARCA1, SMG6, SMOC1, SMTN, SMURF1, SNCAIP, SND1, SNTB2, SNX7, SON, SORBS1, SORBS3, SORCS2, SOX5, SPAG1, SPAG9, SPECC1L, SPIDR, SPON2, SPOPL, SPRED2, SPRY2, SPSB4, SPTLC2, SREBF1, SREBF2, SREK1IP1, SRGAP1, SRGAP3, SRPK2, SRPX, SRRM2, SRSF5, SRSF7, SSBP2, SSH2, SSR1, ST6GAL1, STAG1, STAG2, STARD9, STAT3, STK3, STK35, STK40, STON2, STRBP, STX12, STX18, STX6, STX7, STXBP3, STXBP6, STYK1, SUCLG2, SUFU, SUGP2, SULF1, SUN2, SUPT3H, SVEP1, SVIL, SYNE1, SYNJ1, SZRD1, TAF1D, TALDO1, TANC2, TASOR2, TBC1D16, TBC1D20, TBC1D2B, TBC1D4, TBC1D8B, TBCD, TBL1XR1, TBX15, TCF4, TDP2, TECR, TEF, TENM4, TENT4A, TENT5A, TEX9, TFDP2, TGFBR2, TGFBR3, THADA, THBS3, THRSP, THUMPD2, TIAM1, TIPIN, TKT, TLE1, TLN2, TMCO4, TMEM135, TMEM164, TMEM167A, TMEM200A, TMEM263, TMEM65, TMOD1, TMOD2, TMOD3, TMSB10, TMTC1, TMTC2, TMX4, TNFAIP3, TNFRSF1A, TNFSF10, TNFSF15, TNIK, TNPO1, TNRC18, TNS3, TOR1AIP1, TPM4, TPRG1, TRA2A, TRAF5, TRAPPC10, TRIM2, TRIM24, TRIM37, TRIM8, TRIP10, TRIP11, TRIQK, TRPM3, TRPS1, TSC22D1, TSC22D3, TSHZ1, TSPAN4, TTC7B, TTLL7, TTN, TUBA1A, TUBB6, TUSC3, TUT4, TWIST2, TXN, TXNDC11, TXNIP, UBA52, UBB, UBE2D1, UBE2F, UBE3D, UBL3, UCK2, UGP2, USP10, USP28, USP32, USP36, USP53, USP54, UVRAG, UXS1, VAMP3, VAPA, VCAN, VCL, VDR, VIT, VKORC1L1, VPS35L, VSTM4, VWA8, WASHC2C, WBP1L, WDR41, WDR86, WFDC1, WLS, WNK1, WNT5A, WSB1, WWC2, WWC3, WWOX, XG, XPNPEP2, XRN1, XYLT1, YBX1, YBX3, YPEL2, YWHAZ, ZBTB16, ZBTB38, ZBTB7A, ZC4H2, ZCCHC24, ZCCHC9, ZDHHC14, ZFAND5, ZFHX3, ZFHX4, ZFP36L1, ZFPM2, ZFYVE21, ZMIZ1, ZMYND8, ZNF207, ZNF354A, ZNF385D, ZNF395, ZNF438, ZNF462, ZNF518A, ZNF521, ZNF618, ZNF638, ZNF644, ZNF652, ZRANB2, ZSWIM5, ZW10

Column: 12864_2025_11658_MOESM13_ESM.xlsx-Adi_markers_0123-Table_S12_Sheep_tail_adipocyte_subtype_marker_genes
Genes (1178): ABCA1, ABCA10, ABI3BP, ABL1, ABLIM1, ABR, ACACA, ACBD3, ACKR3, ACLY, ACSL1, ACSL3, ACSL4, ACSS1, ACSS2, ACTB, ACTG1, ACTN4, ACVR1, ACVR2A, ADAM12, ADAM9, ADAMTS12, ADAMTS16, ADAMTS17, ADAMTS19, ADAMTS5, ADAMTS6, ADAMTSL3, ADAMTSL4, ADARB1, ADD1, ADGRA2, ADGRB3, ADGRD1, ADGRL2, ADIPOQ, ADIRF, ADK, ADM, ADNP, AEBP1, AFAP1, AFAP1L2, AFF1, AGAP1, AGMO, AGO2, AGPAT2, AGTR1, AHCYL1, AHDC1, AHNAK, AKAP8L, ALDH1A3, ALDH2, ALDOA, ALMS1, AMBRA1, AMMECR1, AMOTL2, ANGPTL1, ANGPTL5, ANK3, ANKRD10, ANKRD11, ANPEP, ANTXR1, ANTXR2, ANXA1, ANXA11, ANXA2, ANXA5, ANXA7, AP2A2, AP4E1, APBA1, APBB1IP, APBB2, APLF, APLP2, APP, AQR, AR, ARCN1, ARF4, ARFGAP3, ARGLU1, ARHGAP12, ARHGAP17, ARHGAP20, ARHGAP24, ARHGAP26, ARHGAP28, ARHGAP29, ARHGAP35, ARHGAP42, ARHGEF11, ARHGEF12, ARHGEF2, ARHGEF3, ARID1A, ARID5B, ARL14EPL, ARL15, ARMC2, ARPC1A, ARRDC3, ARSB, ASAP2, ASAP3, ASPH, ASPN, ATAD2, ATL3, ATOSA, ATP13A3, ATP2A2, ATP2B1, ATP8B1, ATP8B4, ATP9B, ATRX, ATXN10, ATXN7L1, AUTS2, AZIN1, B4GALT5, BAZ1B, BAZ2B, BBS9, BBX, BCL2, BCO2, BDP1, BGN, BICRAL, BIN1, BLTP3B, BMPER, BMPR2, BOD1L1, BPNT2, BSG, BTBD10, BTBD8, BTBD9, C1QTNF1, C1QTNF6, C1QTNF7, CABCOCO1, CACHD1, CACNA1A, CACNA1C, CACNA2D1, CALCOCO1, CALD1, CALM1, CALU, CAMK1D, CAMKK2, CAMKMT, CAMSAP2, CAPN2, CAPN7, CARMIL1, CASK, CAV1, CAVIN1, CBFA2T2, CBX3, CCBE1, CCDC186, CCDC6, CCDC80, CCNT1, CCNY, CCSER1, CD109, CD164, CD248, CD276, CD2AP, CD34, CD44, CD55, CD9, CD99, CDC14B, CDC42BPA, CDC42BPB, CDC50A, CDH11, CDH13, CDK14, CDK6, CDKAL1, CDYL, CELF2, CEP126, CEP85L, CERCAM, CHD9, CHIC2, CHN1, CHRDL1, CHSY3, CILP, CKAP4, CKAP5, CLEC3B, CLIP1, CLK1, CLTC, CLYBL, CMKLR2, CMTM8, CMYA5, CNBP, CNNM2, CNOT12, COG6, COL12A1, COL14A1, COL15A1, COL16A1, COL18A1, COL1A1, COL1A2, COL21A1, COL3A1, COL4A1, COL4A2, COL5A1, COL5A2, COL5A3, COL6A1, COL6A2, COL6A3, COL8A1, COLEC12, COPA, COPB1, COPB2, CORO1C, CORO2B, CPD, CPE, CPEB1, CPEB3, CPED1, CPNE3, CPNE8, CPQ, CPSF6, CRACD, CREB3L2, CREB5, CRISPLD2, CROT, CRY2, CRYBG3, CSRP1, CST3, CTDSPL, CTDSPL2, CTIF, CTNND1, CTSK, CUEDC1, CXCL12, CXCL14, CYP2E1, CYTH1, DAAM1, DAAM2, DAG1, DAP, DBN1, DCLK1, DCN, DDHD1, DDIT4, DDX31, DDX3X, DENND2B, DGAT2, DHRS12, DHRS3, DIAPH1, DIP2B, DIP2C, DISP1, DKK2, DLC1, DLG2, DMD, DMRT2, DNM3, DOCK4, DOCK7, DOCK9, DPT, DPYSL2, DPYSL3, DSE, DST, DTNA, DUSP10, DYM, DYNC1H1, DYNC2LI1, EBF1, EBF2, EBF3, ECM2, ECT2, EDA, EEF1A1, EEF2, EEF2K, EEIG2, EHBP1, EIF1, EIF2AK3, EIF2B3, EIF4A2, EIF4G3, EIF5B, ELL2, ELMO1, ELN, ELOVL6, EMILIN2, EML4, EMP1, ENOX1, ENOX2, ENPP2, EPB41, EPHB2, EPRS1, ERC2, ERCC6L2, ERI3, ESR1, ESYT2, ETNK1, ETS1, ETV6, EVI5, EVL, EXOC4, EXOC6B, EXT1, EZH1, FABP4, FAM114A1, FAM117A, FAM133B, FAM13A, FAM13C, FAM20C, FAM227B, FARS2, FASN, FAT4, FBLN1, FBLN2, FBLN5, FBN1, FBXL2, FBXL20, FBXL7, FBXO42, FCHSD2, FERMT2, FGF10, FGF18, FGF2, FGL2, FHOD3, FILIP1L, FKBP5, FKBP9, FLNA, FLRT2, FMO4, FN1, FNBP1, FNDC1, FNIP1, FOCAD, FOS, FOXN2, FOXO1, FOXO3, FOXP1, FOXP2, FREM1, FRMD4A, FST, FSTL1, FTH1, FUS, FUT8, FYN, GAB1, GAB2, GABARAP, GABARAPL1, GALNT10, GALNT15, GALNT16, GAREM1, GAS1, GAS6, GAS7, GASK1A, GBE1, GBF1, GEM, GFPT2, GGNBP2, GJA1, GKAP1, GLG1, GLI2, GLIS3, GLS, GLUD1, GLUL, GNB1, GNB4, GNE, GNG12, GOLGA5, GOLIM4, GORASP2, GPAM, GPATCH2, GPC6, GPHN, GPI, GPM6B, GPR63, GPSM2, GPX3, GPX4, GRIA3, GRIN3A, GRK5, GSK3B, GSN, GTF3C3, GULP1, GXYLT2, GYG2, HDLBP, HEATR5A, HEATR6, HECTD1, HECTD2, HECW2, HEG1, HEPH, HERPUD1, HEY1, HHAT, HIVEP2, HK1, HM13, HMCN2, HNRNPDL, HNRNPL, HNRNPUL1, HP1BP3, HPGD, HS2ST1, HSD17B12, HSP90B1, HSPA5, HSPG2, HTRA1, HTRA3, HYCC1, ICA1, IDH1, IGF2R, IGFBP6, IGSF10, IKZF2, IL13RA1, IL15, IL16, IL17RA, IL17RD, IL18, IL1R1, IL33, IL34, IL6R, INTS6, IP6K2, IPO9, IQGAP2, IRF2BP2, ITGA11, ITGA9, ITGAV, ITGB1, ITGB3, ITGB5, ITIH5, ITM2B, ITSN1, IVNS1ABP, JAG1, JAK2, JAM2, JAZF1, JDP2, JMJD1C, JUN, JUND, KANK1, KANK2, KANSL1L, KCNA6, KCNQ1, KCNQ5, KCTD9, KDELR2, KERA, KHDRBS1, KIAA0232, KIAA1217, KIF3A, KIF5B, KIFAP3, KIRREL1, KITLG, KLC1, KLF12, KLF2, KLF3, KLF9, KLHDC2, KLHL11, KLHL13, KLHL24, KMT2A, LAMA2, LAMB1, LAMP2, LARP1, LASP1, LCLAT1, LCORL, LDB2, LDLR, LDLRAD3, LDLRAD4, LENG8, LGALS3, LHFPL2, LHFPL3, LHFPL6, LIFR, LIMA1, LIMCH1, LMCD1, LMNA, LMNTD1, LMX1A, LOX, LOXL1, LOXL3, LPAR1, LPL, LPP, LRMDA, LRP1, LRP12, LRP6, LRRC17, LRRC69, LRRFIP1, LRRK1, LRRK2, LSP1, LTBP1, LTBP2, LTBP3, LTBP4, LUC7L3, LUM, LVRN, MAF, MAGI3, MAOA, MAP1A, MAP2K1, MAP3K5, MAPK14, MAPRE2, MARCKS, MARK3, MARVELD1, MATN2, MBD5, MBOAT1, MBTD1, MCU, MCUB, MDFIC, MED27, MEDAG, MEF2D, MEIS2, METTL23, MFAP2, MFAP4, MFAP5, MFHAS1, MGP, MGST1, MGST3, MICOS10, MICU1, MID1, MIDEAS, MIMS2, MINAR2, MIPEP, MITF, MKLN1, MMP16, MN1, MOB3B, MPHOSPH8, MPLKIP, MPZL1, MRC2, MRTFB, MTMR8, MTUS1, MXI1, MXRA5, MXRA7, MXRA8, MYADM, MYLK, MYO1D, MYO1E, MYOF, NARF, NAV1, NAV3, NBAS, NBEA, NCAM1, NCOA2, NDRG1, NECTIN3, NEDD9, NETO2, NFAT5, NFE2L2, NFIA, NFIC, NFIX, NHSL1, NIBAN1, NID1, NIPAL2, NKTR, NME7, NOVA1, NPAS2, NPAS3, NPEPPS, NPTN, NR1D2, NR3C1, NR3C2, NRAS, NREP, NRIP1, NRK, NRP1, NSUN6, NT5C2, NTN4, NTNG1, NTRK2, NUCB1, NUCB2, NUCKS1, NUDT6, NUFIP2, OAF, OAT, OCA2, OGA, OGDH, OGN, OGT, OPHN1, OSBPL10, OSBPL6, OXCT1, OXSR1, P3H3, P4HB, PACSIN2, PAFAH1B2, PALLD, PALM2AKAP2, PAM, PAPSS1, PARD3B, PARG, PARP8, PARVA, PBX1, PBX3, PCBD2, PCDH9, PCOLCE, PCOLCE2, PDE1C, PDE4D, PDE5A, PDE7B, PDGFD, PDGFRL, PDK4, PDLIM7, PDZD2, PDZRN3, PEBP1, PELI2, PFKP, PGBD1, PGM2L1, PHF21A, PHLDB1, PHLPP1, PHTF1, PI15, PI16, PIBF1, PID1, PIEZO2, PIK3CA, PIK3R1, PIP5K1A, PITPNC1, PKD1, PKM, PKNOX2, PKP4, PLA2G4A, PLAC9, PLAGL1, PLCB1, PLCE1, PLD1, PLEC, PLOD2, PLPP1, PLPP3, PLXDC2, PLXNA4, PMEPA1, PMP22, PNISR, PNN, PNPLA2, PODN, POFUT2, POSTN, POU6F2, PPARG, PPIC, PPM1B, PPM1K, PPP1R36, PPP2R2B, PPP2R3A, PPP3CA, PPP3R1, PPP6R3, PPTC7, PRDM2, PRDM5, PRKAG2, PRKCE, PRKD1, PRKG1, PRKN, PRKX, PRPSAP2, PRR16, PRRC1, PRRX1, PRRX2, PRSS23, PSAP, PSD3, PSMD1, PSMD14, PTBP2, PTGES, PTGFRN, PTGIS, PTMA, PTPN14, PTPN3, PTPN9, PTPRD, PTPRG, PTPRM, PTTG1IP, PUM2, PXDN, PXK, PXN, QPRT, QTMAN, RAB11FIP2, RAB28, RAB2A, RAB30, RAB3GAP2, RABEP1, RABGAP1L, RADIL, RAI14, RALGPS2, RARB, RASAL2, RASGEF1B, RASSF8, RB1, RBM25, RCN1, RCOR1, RECK, REEP3, REEP5, RELL1, REPS2, REV3L, RFX2, RFX7, RGL1, RGS6, RGS7, RHOA, RHOBTB3, RHOQ, RICTOR, RIF1, RLIM, RNGTT, ROBO2, ROCK1, ROR1, ROR2, RORA, RPL10, RPL10A, RPL11, RPL13, RPL13A, RPL14, RPL15, RPL18, RPL18A, RPL23A, RPL27A, RPL28, RPL29, RPL31, RPL32, RPL35A, RPL36, RPL37, RPL7A, RPL8, RPLP1, RPRD1A, RPS10, RPS12, RPS13, RPS14, RPS18, RPS19, RPS2, RPS20, RPS21, RPS24, RPS25, RPS28, RPS5, RPS6KA2, RPS7, RPS8, RPSA, RPTOR, RTN4, RUNX1T1, RYBP, S100A4, SAMD4A, SASH1, SCARA5, SCARB2, SCD, SCMH1, SCRN1, SCUBE2, SDC2, SDHAF3, SDK1, SEC13, SEC22B, SEC24D, SEC31A, SEC61A1, SEL1L, SELENOM, SELENOP, SEMA3A, SEMA3B, SEMA3C, SEMA3D, SEMA6A, SENP7, SEPTIN10, SEPTIN7, SERF2, SERPINF1, SERPINH1, SESN1, SF3B1, SFMBT2, SFPQ, SFRP4, SFSWAP, SFXN1, SGCD, SGIP1, SGMS2, SH3BP5, SH3GL2, SH3GL3, SH3RF1, SHCBP1L, SHLD2, SIK2, SIK3, SIPA1L2, SKI, SKIL, SLC16A2, SLC16A7, SLC22A15, SLC25A36, SLC2A13, SLC35D4, SLC36A1, SLC38A2, SLC38A6, SLC39A14, SLC41A2, SLC43A1, SLC49A4, SLC4A7, SLC7A1, SLC7A2, SLC8A1, SLC9A9, SLIT3, SLTM, SMG6, SMIM14, SMOC1, SMURF2, SNAP23, SND1, SNRNP70, SNTB2, SNX7, SON, SORBS1, SORCS2, SOX5, SPARC, SPATS2, SPECC1L, SPOPL, SPRED2, SPRY2, SPSB1, SPTLC2, SREBF2, SRGAP1, SRGAP3, SRPK2, SRPX, SRRM1, SRRM2, SRRT, SRSF5, SRSF6, SRSF7, SSBP2, SSH2, SSR1, ST6GAL1, STAG1, STAG2, STARD3NL, STARD9, STAT3, STIM1, STK3, STON2, STX18, STX7, STXBP6, SUCLG2, SUGCT, SULF1, SUPT3H, SURF4, SVEP1, SVIL, SYDE2, SYNE1, TAF1D, TANC2, TASOR, TASOR2, TBC1D16, TBC1D2B, TBC1D4, TBC1D8B, TBCK, TBL1X, TBL1XR1, TBX15, TCF4, TEF, TENT4B, TENT5A, TEX9, TFDP2, TGFBI, TGFBR1, TGFBR2, TGFBR3, THADA, THRSP, THY1, TIAM1, TIAM2, TIMP2, TKT, TLE1, TLN2, TM9SF3, TMCO4, TMED9, TMEM106B, TMEM117, TMEM135, TMEM167A, TMEM255A, TMEM263, TMEM43, TMOD1, TMOD2, TMOD3, TMSB10, TNFAIP6, TNFSF15, TNPO1, TNRC18, TNS3, TNXB, TOR1AIP1, TPR, TPST1, TPT1, TRA2A, TRAM1, TRAM2, TRAPPC10, TRERF1, TRIM24, TRIP10, TRIP11, TRMT9B, TSC22D2, TSC22D3, TSHZ1, TSHZ3, TSKU, TSPAN2, TTC7B, TUBA1A, TUSC3, TWIST2, TXNDC11, TXNIP, UBB, UBE2D1, UBE2E1, UBE2J1, UBL3, UGGT2, UGP2, USP10, USP36, USP54, VCAN, VCL, VDR, VEGFA, VEGFC, VIM, VIT, VPS35L, VSTM4, VWA8, WBP1L, WBP4, WDR44, WLS, WNK1, WSB1, WWC2, WWOX, XBP1, XYLT1, YBX3, YPEL2, YWHAB, YWHAZ, ZBTB16, ZBTB20, ZBTB38, ZBTB7A, ZCCHC24, ZDHHC14, ZDHHC15, ZEB1, ZFHX3, ZFP36L1, ZFP36L2, ZFPM2, ZMIZ1, ZMYM6, ZNF25, ZNF385D, ZNF438, ZNF462, ZNF521, ZNF532, ZNF638, ZNF644, ZNF652, ZNF704, ZYG11B

Column: 12864_2025_11658_MOESM13_ESM.xlsx-Adi_markers_0123-Unnamed_7
Genes (1173): ABCA1, ABCA10, ABI3BP, ABL1, ABLIM1, ABR, ACACA, ACBD3, ACKR3, ACLY, ACSL1, ACSL3, ACSL4, ACSS1, ACSS2, ACTB, ACTG1, ACTN4, ACVR1, ACVR2A, ADAM12, ADAM9, ADAMTS12, ADAMTS16, ADAMTS17, ADAMTS19, ADAMTS5, ADAMTS6, ADAMTSL3, ADAMTSL4, ADARB1, ADD1, ADGRA2, ADGRB3, ADGRD1, ADGRL2, ADIPOQ, ADIRF, ADK, ADM, ADNP, AEBP1, AFAP1, AFAP1L2, AFF1, AGAP1, AGMO, AGO2, AGPAT2, AGTR1, AHCYL1, AHDC1, AHNAK, AKAP8L, ALDH1A3, ALDH2, ALDOA, ALMS1, AMBRA1, AMMECR1, AMOTL2, ANGPTL1, ANGPTL5, ANK3, ANKRD10, ANKRD11, ANPEP, ANTXR1, ANTXR2, ANXA1, ANXA2, ANXA5, ANXA7, AP2A2, AP4E1, APBA1, APBB1IP, APBB2, APLF, APLP2, APP, AQR, AR, ARCN1, ARF4, ARFGAP3, ARGLU1, ARHGAP12, ARHGAP17, ARHGAP20, ARHGAP24, ARHGAP26, ARHGAP28, ARHGAP29, ARHGAP35, ARHGAP42, ARHGEF11, ARHGEF12, ARHGEF2, ARHGEF3, ARID1A, ARID5B, ARL14EPL, ARL15, ARMC2, ARPC1A, ARRDC3, ARSB, ASAP2, ASAP3, ASPH, ASPN, ATAD2, ATL3, ATOSA, ATP13A3, ATP2A2, ATP2B1, ATP8B1, ATP8B4, ATP9B, ATRX, ATXN10, ATXN7L1, AUTS2, AZIN1, B4GALT5, BAZ1B, BAZ2B, BBS9, BBX, BCL2, BCO2, BDP1, BGN, BICRAL, BIN1, BLTP3B, BMPER, BMPR2, BOD1L1, BPNT2, BSG, BTBD10, BTBD8, BTBD9, C1QTNF1, C1QTNF6, C1QTNF7, CABCOCO1, CACHD1, CACNA1A, CACNA1C, CACNA2D1, CALCOCO1, CALD1, CALM1, CALU, CAMK1D, CAMKK2, CAMKMT, CAMSAP2, CAPN2, CAPN7, CARMIL1, CASK, CAV1, CAVIN1, CBFA2T2, CBX3, CCBE1, CCDC186, CCDC6, CCDC80, CCNT1, CCNY, CCSER1, CD109, CD164, CD248, CD276, CD2AP, CD34, CD44, CD55, CD9, CD99, CDC14B, CDC42BPA, CDC42BPB, CDC50A, CDH11, CDH13, CDK14, CDK6, CDKAL1, CDYL, CELF2, CEP126, CEP85L, CERCAM, CHD9, CHIC2, CHN1, CHRDL1, CHSY3, CILP, CKAP4, CKAP5, CLEC3B, CLIP1, CLK1, CLTC, CLYBL, CMKLR2, CMTM8, CMYA5, CNBP, CNNM2, CNOT12, COG6, COL12A1, COL14A1, COL15A1, COL16A1, COL18A1, COL1A1, COL1A2, COL21A1, COL3A1, COL4A1, COL4A2, COL5A1, COL5A2, COL5A3, COL6A1, COL6A2, COL6A3, COL8A1, COLEC12, COPA, COPB1, COPB2, CORO1C, CORO2B, CPD, CPE, CPEB1, CPEB3, CPED1, CPNE3, CPNE8, CPQ, CPSF6, CRACD, CREB3L2, CREB5, CRISPLD2, CROT, CRY2, CRYBG3, CSRP1, CST3, CTDSPL, CTDSPL2, CTIF, CTNND1, CTSK, CUEDC1, CXCL12, CXCL14, CYTH1, DAAM1, DAAM2, DAG1, DAP, DBN1, DCLK1, DCN, DDHD1, DDIT4, DDX31, DDX3X, DENND2B, DGAT2, DHRS12, DHRS3, DIAPH1, DIP2B, DIP2C, DISP1, DKK2, DLC1, DLG2, DMD, DMRT2, DNM3, DOCK4, DOCK7, DOCK9, DPT, DPYSL2, DPYSL3, DSE, DST, DTNA, DUSP10, DYM, DYNC1H1, DYNC2LI1, EBF1, EBF2, EBF3, ECM2, EDA, EEF1A1, EEF2, EEF2K, EEIG2, EHBP1, EIF1, EIF2AK3, EIF2B3, EIF4A2, EIF4G3, EIF5B, ELL2, ELMO1, ELN, ELOVL6, EMILIN2, EML4, EMP1, ENOX1, ENOX2, ENPP2, EPB41, EPHB2, EPRS1, ERC2, ERCC6L2, ERI3, ESR1, ESYT2, ETNK1, ETS1, ETV6, EVI5, EVL, EXOC4, EXOC6B, EXT1, EZH1, FABP4, FAM114A1, FAM117A, FAM133B, FAM13A, FAM13C, FAM20C, FAM227B, FARS2, FASN, FAT4, FBLN1, FBLN2, FBLN5, FBN1, FBXL2, FBXL20, FBXL7, FBXO42, FCHSD2, FERMT2, FGF10, FGF18, FGF2, FGL2, FHOD3, FILIP1L, FKBP5, FKBP9, FLNA, FLRT2, FMO4, FN1, FNBP1, FNDC1, FNIP1, FOCAD, FOS, FOXN2, FOXO1, FOXO3, FOXP1, FOXP2, FREM1, FRMD4A, FST, FSTL1, FTH1, FUS, FUT8, FYN, GAB1, GAB2, GABARAP, GABARAPL1, GALNT10, GALNT15, GALNT16, GAREM1, GAS1, GAS6, GAS7, GASK1A, GBE1, GBF1, GEM, GFPT2, GGNBP2, GJA1, GKAP1, GLG1, GLI2, GLIS3, GLS, GLUD1, GLUL, GNB1, GNB4, GNE, GNG12, GOLGA5, GOLIM4, GORASP2, GPAM, GPATCH2, GPC6, GPHN, GPI, GPM6B, GPR63, GPSM2, GPX3, GPX4, GRIA3, GRIN3A, GRK5, GSK3B, GSN, GTF3C3, GULP1, GXYLT2, GYG2, HDLBP, HEATR5A, HEATR6, HECTD1, HECTD2, HECW2, HEG1, HEPH, HERPUD1, HIVEP2, HK1, HM13, HMCN2, HNRNPDL, HNRNPL, HNRNPUL1, HP1BP3, HPGD, HS2ST1, HSD17B12, HSP90B1, HSPA5, HSPG2, HTRA1, HTRA3, HYCC1, ICA1, IDH1, IGF2R, IGFBP6, IGSF10, IKZF2, IL13RA1, IL15, IL16, IL17RA, IL17RD, IL18, IL1R1, IL33, IL34, IL6R, INTS6, IP6K2, IPO9, IQGAP2, IRF2BP2, ITGA11, ITGA9, ITGAV, ITGB1, ITGB3, ITGB5, ITIH5, ITM2B, ITSN1, IVNS1ABP, JAG1, JAK2, JAM2, JAZF1, JDP2, JMJD1C, JUN, JUND, KANK1, KANK2, KANSL1L, KCNA6, KCNQ1, KCNQ5, KCTD9, KDELR2, KERA, KHDRBS1, KIAA0232, KIAA1217, KIF3A, KIF5B, KIFAP3, KIRREL1, KITLG, KLC1, KLF12, KLF2, KLF3, KLF9, KLHDC2, KLHL11, KLHL13, KLHL24, KMT2A, LAMA2, LAMB1, LAMP2, LARP1, LASP1, LCLAT1, LCORL, LDB2, LDLR, LDLRAD3, LDLRAD4, LENG8, LGALS3, LHFPL2, LHFPL3, LHFPL6, LIFR, LIMA1, LIMCH1, LMCD1, LMNA, LMNTD1, LMX1A, LOX, LOXL1, LOXL3, LPAR1, LPL, LPP, LRMDA, LRP1, LRP12, LRP6, LRRC17, LRRC69, LRRFIP1, LRRK1, LRRK2, LSP1, LTBP1, LTBP2, LTBP3, LTBP4, LUC7L3, LUM, LVRN, MAF, MAGI3, MAOA, MAP1A, MAP2K1, MAP3K5, MAPK14, MAPRE2, MARCKS, MARK3, MARVELD1, MATN2, MBD5, MBOAT1, MBTD1, MCU, MCUB, MDFIC, MED27, MEDAG, MEF2D, MEIS2, METTL23, MFAP2, MFAP4, MFAP5, MFHAS1, MGP, MGST1, MGST3, MICOS10, MICU1, MID1, MIDEAS, MIMS2, MINAR2, MIPEP, MITF, MKLN1, MMP16, MN1, MOB3B, MPHOSPH8, MPLKIP, MPZL1, MRC2, MRTFB, MTMR8, MTUS1, MXI1, MXRA5, MXRA7, MXRA8, MYADM, MYLK, MYO1D, MYO1E, MYOF, NARF, NAV1, NAV3, NBAS, NBEA, NCAM1, NCOA2, NDRG1, NECTIN3, NEDD9, NETO2, NFAT5, NFE2L2, NFIA, NFIC, NFIX, NHSL1, NIBAN1, NID1, NIPAL2, NKTR, NME7, NOVA1, NPAS2, NPAS3, NPEPPS, NPTN, NR1D2, NR3C1, NR3C2, NRAS, NREP, NRIP1, NRK, NRP1, NSUN6, NT5C2, NTN4, NTNG1, NTRK2, NUCB1, NUCB2, NUCKS1, NUDT6, NUFIP2, OAF, OAT, OCA2, OGA, OGDH, OGN, OGT, OPHN1, OSBPL10, OSBPL6, OXCT1, OXSR1, P3H3, P4HB, PACSIN2, PAFAH1B2, PALLD, PALM2AKAP2, PAM, PAPSS1, PARD3B, PARG, PARP8, PARVA, PBX1, PBX3, PCBD2, PCDH9, PCOLCE, PCOLCE2, PDE1C, PDE4D, PDE5A, PDE7B, PDGFD, PDGFRL, PDK4, PDLIM7, PDZD2, PDZRN3, PEBP1, PELI2, PFKP, PGBD1, PGM2L1, PHF21A, PHLDB1, PHLPP1, PHTF1, PI15, PI16, PIBF1, PID1, PIEZO2, PIK3CA, PIK3R1, PIP5K1A, PITPNC1, PKD1, PKM, PKNOX2, PKP4, PLA2G4A, PLAC9, PLAGL1, PLCB1, PLCE1, PLD1, PLEC, PLOD2, PLPP1, PLPP3, PLXDC2, PLXNA4, PMEPA1, PMP22, PNISR, PNN, PNPLA2, PODN, POFUT2, POSTN, POU6F2, PPARG, PPIC, PPM1B, PPM1K, PPP1R36, PPP2R2B, PPP2R3A, PPP3CA, PPP3R1, PPP6R3, PPTC7, PRDM2, PRDM5, PRKAG2, PRKCE, PRKD1, PRKG1, PRKN, PRKX, PRPSAP2, PRR16, PRRC1, PRRX1, PRRX2, PRSS23, PSAP, PSD3, PSMD1, PSMD14, PTBP2, PTGES, PTGFRN, PTGIS, PTMA, PTPN14, PTPN3, PTPN9, PTPRD, PTPRG, PTPRM, PTTG1IP, PUM2, PXDN, PXK, PXN, QPRT, QTMAN, RAB11FIP2, RAB28, RAB2A, RAB30, RAB3GAP2, RABEP1, RABGAP1L, RADIL, RAI14, RALGPS2, RARB, RASAL2, RASGEF1B, RASSF8, RB1, RBM25, RCN1, RCOR1, RECK, REEP3, REEP5, RELL1, REPS2, REV3L, RFX2, RFX7, RGL1, RGS6, RGS7, RHOA, RHOBTB3, RHOQ, RICTOR, RIF1, RLIM, RNGTT, ROBO2, ROCK1, ROR1, ROR2, RORA, RPL10, RPL10A, RPL11, RPL13, RPL13A, RPL14, RPL15, RPL18, RPL18A, RPL23A, RPL27A, RPL28, RPL29, RPL31, RPL32, RPL35A, RPL36, RPL37, RPL7A, RPL8, RPLP1, RPRD1A, RPS10, RPS12, RPS13, RPS14, RPS18, RPS19, RPS2, RPS20, RPS21, RPS24, RPS25, RPS28, RPS5, RPS6KA2, RPS7, RPS8, RPSA, RPTOR, RTN4, RUNX1T1, RYBP, S100A4, SAMD4A, SASH1, SCARA5, SCARB2, SCD, SCMH1, SCRN1, SCUBE2, SDC2, SDHAF3, SDK1, SEC13, SEC22B, SEC24D, SEC31A, SEC61A1, SEL1L, SELENOM, SELENOP, SEMA3A, SEMA3B, SEMA3C, SEMA3D, SEMA6A, SENP7, SEPTIN10, SEPTIN7, SERF2, SERPINF1, SERPINH1, SESN1, SF3B1, SFMBT2, SFPQ, SFRP4, SFSWAP, SFXN1, SGCD, SGIP1, SGMS2, SH3BP5, SH3GL2, SH3GL3, SH3RF1, SHCBP1L, SHLD2, SIK2, SIK3, SIPA1L2, SKI, SKIL, SLC16A2, SLC16A7, SLC22A15, SLC25A36, SLC2A13, SLC35D4, SLC36A1, SLC38A2, SLC38A6, SLC39A14, SLC41A2, SLC43A1, SLC49A4, SLC4A7, SLC7A1, SLC7A2, SLC8A1, SLC9A9, SLIT3, SLTM, SMG6, SMIM14, SMOC1, SMURF2, SNAP23, SND1, SNRNP70, SNTB2, SNX7, SON, SORBS1, SORCS2, SOX5, SPARC, SPATS2, SPECC1L, SPOPL, SPRED2, SPRY2, SPSB1, SPTLC2, SREBF2, SRGAP1, SRGAP3, SRPK2, SRPX, SRRM1, SRRM2, SRRT, SRSF5, SRSF6, SRSF7, SSBP2, SSH2, SSR1, ST6GAL1, STAG1, STAG2, STARD3NL, STARD9, STAT3, STIM1, STK3, STON2, STX18, STX7, STXBP6, SUCLG2, SUGCT, SULF1, SUPT3H, SURF4, SVEP1, SVIL, SYDE2, SYNE1, TAF1D, TANC2, TASOR, TASOR2, TBC1D16, TBC1D2B, TBC1D4, TBC1D8B, TBCK, TBL1X, TBL1XR1, TBX15, TCF4, TEF, TENT4B, TENT5A, TEX9, TFDP2, TGFBI, TGFBR1, TGFBR2, TGFBR3, THADA, THRSP, THY1, TIAM1, TIAM2, TIMP2, TKT, TLE1, TLN2, TM9SF3, TMCO4, TMED9, TMEM106B, TMEM117, TMEM135, TMEM167A, TMEM255A, TMEM263, TMEM43, TMOD1, TMOD2, TMOD3, TMSB10, TNFAIP6, TNFSF15, TNPO1, TNRC18, TNS3, TNXB, TOR1AIP1, TPR, TPST1, TPT1, TRA2A, TRAM1, TRAM2, TRAPPC10, TRERF1, TRIM24, TRIP10, TRIP11, TRMT9B, TSC22D2, TSC22D3, TSHZ1, TSHZ3, TSKU, TSPAN2, TTC7B, TUBA1A, TUSC3, TWIST2, TXNDC11, TXNIP, UBB, UBE2D1, UBE2E1, UBE2J1, UBL3, UGGT2, UGP2, USP10, USP36, USP54, VCAN, VCL, VDR, VEGFA, VEGFC, VIM, VIT, VPS35L, VSTM4, VWA8, WBP1L, WBP4, WDR44, WLS, WNK1, WSB1, WWC2, WWOX, XBP1, XYLT1, YBX3, YPEL2, YWHAB, YWHAZ, ZBTB16, ZBTB20, ZBTB38, ZBTB7A, ZCCHC24, ZDHHC14, ZDHHC15, ZEB1, ZFHX3, ZFP36L1, ZFP36L2, ZFPM2, ZMIZ1, ZMYM6, ZNF25, ZNF385D, ZNF438, ZNF462, ZNF521, ZNF532, ZNF638, ZNF644, ZNF652, ZNF704, ZYG11B
